Source: Rummagene, which extracts columns of genes from supplementary tables. Genes are given as human symbols even where the study used another organism, and not in the table's order.

Genes (6): C9orf72, CFAP410, KIF5A, TBK1, TNIP1, UNC13A
Column: v1.xml-Table_1-Combined_Discovery_Set_20_806_Cases_59_804_Controls

Genes (10): AK1, ATRN, CALHM2, COL14A1, FUS, KIF5A, NEK1, TBK1, VLDLR, ZMYND12
Column: v1.xml-Table_2-Gene

Paper: PMC5867896
